Paper: PMC8387478 (part 2 of 2)
Source: Rummagene, which extracts columns of genes from supplementary tables. Genes are given as human symbols even where the study used another organism, and not in the table's order.

Column: 41467_2021_25357_MOESM16_ESM.xlsx-fig6i_2om_frequency_decrease_o-Unnamed_0
Genes (2487): MMP24 NR1I2 NUP42 STK31 TSN TRMT5 PLEKHH1 MSL1 CMAS LUC7L3 CNOT1 ADIPOR2 ITPRID2 CORO1B PCDH17 ZSWIM6 ADAM11 CUL4B ADPRH EIF2D CTDNEP1 FBH1 C2orf42 LOXL1 SNX24 XDH RHOU DOCK11 SNX7 SIGLEC1 ZBTB1 INSR SUCLG2 TRPM2 CELF3 DVL2 AGPAT2 WNT5A ZBTB7A CABIN1 PDLIM2 FAM120A DGKQ ADAM10 PKP4 SLC26A3 INTS1 PLOD3 ARHGEF10L TASOR2 CHTOP GRB10 RRBP1 ZCCHC14 PTPRF RAD54L2 DNAJC18 MRPL4 ZNF41 TRIM32 FRMPD4 MFAP3 ERP44 CCDC30 PARP14 CDCA8 MT-ND1 MMP21 UBAP2L TLN2 MEX3C CANX CYTH1 RAB8A ZC3H15 LRCH4 UBE2E1 RREB1 BSPRY NUP62 CCN1 SMCHD1 NOLC1 PLS1 ADPRS TNFAIP1 IL27RA COCH NUDT13 PLIN2 TENM4 NACAD CANT1 ACSM5 DAP POP7 DMXL1 VGF RECQL UBE3A FER RBFA ADAMTS9 BSN CEP290 PPA1 SMAD6 ATG4B TMEM278 EPS8L2 CREM UIMC1 SPATA2 LRRC41 WDR46 AQP2 PIN1 METTL14 HKDC1 CNTN2 PPP1R13L TRPM7 TECR GPS1 PARK7 INTS5 KLHL7 GTSE1 NFATC2 SMPD4 PLB1 COX16 HPCAL4 CDH15 PRDM5 TBX2 LUZP1 CDH16 MT-ND6 LAMTOR5 PAPOLG PACC1 NPTN FBXL18 JMJD1C POLR1B TDRD7 ECT2 ETFA CCDC170 SMIM19 GRIA3 TPM4 EDF1 ZNF609 ARF1 HAPSTR1 INTS15 COPG2 CFH NCALD RGMB PRDX6 KLC4 ARSA AP3D1 TBL3 DESI1 CLDN2 UBE2J1 TOP2A GHITM NARS2 CLDND1 G3BP2 PDGFB STARD9 CCDC117 PPP1R12C LRRC4B FASN SKOR2 MT-ND5 DPH3 KBTBD3 COL20A1 ADAMTSL3 ABHD10 JPH4 ACIN1 KPNB1 NRF1 AP3M1 CCDC177 ARFGEF2 DNAH2 ENO1 RAD23A PRR12 SLC11A2 COL7A1 ROCK2 TRMT61B RP9 ARHGEF17 COMP ADAM9 COL4A4 CNTN1 PALLD ZNF263 KIF19 ABCC6 MT-ND2 PTPRS TESPA1 PHLPP1 P4HA1 NIBAN2 CEP95 SFXN2 MID1 TSPAN12 CEP68 ATAD2B STK3 EPB41L2 CCNJ TBL1X SLC9C1 ACD CACNG8 ZNF496 RNF138 AP4E1 STX7 GLRB NCOR1 USF3 NUP155 ETAA1 PSMB8 D2HGDH STIP1 CISD3 MAP7 DYNC1LI2 YTHDF1 DENND2B TNRC6A DYNLL2 RNF38 IPO5 MROH2B DAB2 CNDP2 ELP1 AAR2 FLT1 PIGO LVRN MFSD6 ZW10 POLL VPS18 BBS5 NPEPPS CDC45 MT-CO1 HSDL2 FGGY RNF145 PUS10 METTL5 DNAH17 FBXL19 BSG KIAA0232 PAX8 TMEM70 CLPB KIAA1586 MAP3K21 BTBD10 RPS21 RGS14 TM4SF18 AVIL IST1 HDAC2 RHOA MGAM TEP1 TMED9 PANK2 IARS2 LPCAT3 TKTL1 DMPK ARHGAP10 DHX34 TBC1D5 MAN1B1 MATCAP2 KCNK9 FOXO1 COL4A2 MRPL10 CLCC1 CHRNB1 ZDHHC18 ALAS1 GARNL3 ELP5 GLB1L2 TOP2B ANXA11 EIF4G2 ZDHHC9 PPL FGR TRIM25 LAMC2 C9orf40 KNTC1 VWCE TUBB ZNF512B AARS1 CKAP2L NME2 DCP2 CELSR1 CCND1 ATF6B RASSF3 ZNF451 WIPF1 DOCK1 MRPL11 CDH8 PCNX4 MDH2 ERGIC1 ETS1 DLST COXFA4 TRIP13 PRPF19 SLC19A1 GEM VPS35L CTNNAL1 GMEB2 SF3A2 ENPP1 GDA IMP4 CUTC PYCR1 PIP4K2B GUCD1 UBE3B DCTPP1 USP13 SSR4 FAM171A1 PPP1R3F TRIM47 CHPF GLB1 ITGA5 SMARCC2 GRSF1 MBD6 ARHGAP1 P3H4 TRPV2 LEMD3 TMEM184C TBC1D14 TGM2 MASP1 FHIP1B LATS1 CRNKL1 AXIN1 FEN1 PPP4R3B DHX9 FASTKD2 AARS2 LIAS TRMO MDM4 NECTIN2 ITGA6 PFDN6 BAX TMEM259 PLXNB1 SYP DNAJC6 ACP2 SCRN2 CHAF1B SPINT2 BCL7A DAGLA NDST4 PKN1 HTR2A AKR1A1 KAZALD1 FOXJ2 ARHGEF10 ZBED4 OLFM2 AGTRAP INAVA MKNK1 TAMM41 KALRN DHX35 BAG5 MRPS7 LRRCC1 SEMA6D EHF ASNS RUSF1 MLLT6 BBOX1 FHIP2A EHBP1L1 ABCC9 PDGFA IL1RAP GCDH ARFGEF3 FUT1 RASGEF1C DNAJB9 GFOD2 ATP1A4 UBXN6 HTATSF1 MBOAT1 TMC5 RFX5 DNAAF10 LBR LRRC42 GRIN2D PHF24 EPHB2 PRKACB KRT7 ASRGL1 KCNC2 CDYL2 MRPS11 LAMB2 KMT5B SEL1L3 FLT4 LAMP2 SLC8A1 TP53BP1 BST2 AKR1B1 TCEANC2 NUP88 NPR2 MYRF ITPKC EFCAB14 ZNF160 UBA7 G3BP1 HIBCH PCCA SMC4 ACTR10 PLIN3 NSG1 LHFPL2 KCTD12 BEST4 C5orf34 CDC42EP3 FICD CEP250 LMNA GTF2B ZNF789 KIAA1549 BOK ARHGEF11 NOTCH2 PDGFRA LAMA5 LENG8 INPPL1 HNF1A DOCK8 SOWAHC ZNF518A ZFP64 IL2RB HIC1 PPIP5K2 CDHR2 SMOC2 MT-CO3 HPCAL1 PTPN5 PRICKLE3 NEXN KIF5B FBF1 MUC12 PLXNA4 PAFAH1B1 ADGRB3 APPL1 WSB1 SMAD4 KIAA1191 ZNF750 IFFO2 MRE11 CLCA1 CDC42BPA POLR1C NDUFA9 SRGAP3 MINK1 EFTUD2 NCDN PIGT CCHCR1 NPHP1 MPI PCED1A TRIM44 STARD7 ZNF783 ELF2 GTF2IRD1 TAF2 PRPSAP1 ARRDC3 DSG2 MAPK6 SCAI AP1AR SLC12A6 ABCA13 SYDE2 WASHC5 ZC3H18 PTPRZ1 PGGHG ABHD17C USP47 LMTK2 NUP214 FN1 PLK1 TOGARAM2 STEEP1 FOXP3 SUN2 GFER LHX1 ETV1 STK17A SRRM2 DYM LTN1 PDE4B ZDBF2 DHX30 CACUL1 COLEC12 DRAP1 PGAP3 LAMA2 C1orf116 ZNF574 NCOR2 ANAPC5 MTG2 RPL22L1 KCTD20 MIEF1 SLC26A6 IQSEC1 MYD88 TTLL8 TRAPPC8 NEU1 ARID1B TECTA NAALADL1 RYR1 COIL UBR1 NHERF2 STRN RAP1GAP2 WDR3 C5 SUGT1 NCOA3 PRKD2 CTSF NETO1 TRAF6 VAV2 ZNF517 HLCS RBPJ EEF2 ECE1 PLEKHG1 STK17B KCNB1 MELTF ZMIZ1 SERPINF2 KCNK4 STK25 HADHA TTYH2 RBSN PHACTR4 FSTL1 TMCO1 UBIAD1 PTGFRN HEATR6 ZFAT KRT10 ABCB1 CRK SCAF1 THADA AFF3 CAPN12 SCN3A CDH2 SHANK1 SYNE1 UTP4 RNF144A STIL PLD1 EPC1 RRP1B SLC3A2 SLC15A3 SPPL3 ASPM PIGV RECK TATDN1 EVI5L KLHL13 BUD31 EZH2 AGPAT3 VWF ENTPD4 MCM5 EPN1 SDF4 ABCB8 ANKRD35 GPAT4 EFR3A VAMP3 LARP1 DCUN1D5 ZBTB40 GALC GAN LGALS3 VPS11 CSNK1G2 DST SRP68 RRP9 GSK3A HINT3 COL6A6 PLA2G4A VEPH1 EIF1 RNF41 ALAD BYSL AKAP1 VTI1B TAGLN2 ANKMY1 ERICH3 SLX9 RRP12 TRAM1 ZNF777 RTN4RL1 ARHGAP44 C10orf88 CCNL2 PTDSS2 CDK5R1 DLGAP4 TCAF1 ABR RNFT1 PTPRC CTTNBP2NL BABAM1 PHF3 CBX2 CD47 CACTIN SEMA5A ARFGEF1 GMIP R3HDM4 LZTS1 C7 C15orf40 AP3M2 DYNLL1 PIK3CG U2SURP TSPAN4 MED12 PCDH19 PIEZO1 PDCD6IP CELSR2 ARHGAP18 MESD MGAT2 PLCG1 HAUS7 TOMM34 SLC35A2 CIRBP MTFP1 XPO4 RETSAT ZNF598 PPP6R2 RNF175 PRICKLE2 C2CD2 SYTL1 JMJD4 PHGDH MADD PSMB5 RSBN1 KIAA0753 ANAPC1 CTNNA1 GPA33 PGRMC2 ECHS1 RHEB UNC45A SAFB2 CRB2 CCDC88B ZNF185 SETDB1 EN2 NXN SCN2B PDE3B CBARP CDX2 ZNF155 ATP13A4 NHERF1 SELENOO TJAP1 IGHMBP2 CMIP POLA1 FASTKD4 CAPZA2 NEFH TET2 TOPORS PDIA3 SLF2 DDX42 TMED5 INPP5J SMG1 NDUFAF1 IDH3G NADK PKD1L3 DNMT3B SZT2 CBR4 PFKFB3 BCL9L CERK CCDC40 RIPOR1 SLC35A1 CERS6 OLFML2B NOL10 ZNF12 CACHD1 CCDC124 SGTA RRN3 PPP6R3 ANKLE2 HIP1 PIK3CD PLD2 HTT ARHGAP9 DDI2 TJP1 C6orf118 LYST TEAD4 RBX1 TTBK1 MINPP1 LMAN2L MGST3 UBASH3B GTPBP4 FAM149B1 WRAP73 RTN4IP1 MYLK4 LSMEM2 ANKEF1 TNKS MED27 MYO1H VPS13A DMXL2 FMNL3 OSBP SNX11 PEX16 TMOD3 EP400 HEATR9 FIGNL1 ZNF366 SRC BANP ARPC5 GEMIN5 KCNU1 AGBL5 AREL1 SP100 RFWD3 SOCS7 DGKA SERBP1 CSRP1 MB21D2 AMER3 CRCP ABCC5 COA8 COL11A2 STK35 ZC3H12A CACNA2D3 MOV10 PRDM10 SEC24B SNTB1 SLC39A11 MMAB NRAP BTBD8 BMPR2 RHOBTB3 IRF2BPL DHX33 WDR41 KIF6 TNFRSF1A HBEGF FCHSD2 ATG2A SLC38A12 ZNF485 SCYL1 TTC1 ALPL FUT8 PPDPFL CBLL1 CUEDC2 ADCY9 FAM107B ACTR6 LRRC2 EFCC1 ARAF PIP5K1C NUCLEOLIN COG1 WDR18 OBSCN RBM15B TLR4 EFCAB6 R3HDM2 HARS1 UBA5 GALNS ELOA SUSD5 LNX2 GAS6 MVK MCM2 AMOTL1 NBEAL2 SALL1 NDUFC1 IL1R1 KLHL11 PLEKHO1 KIF21A PEX6 FZD1 DOK1 MAP3K10 SENP5 IKBIP GNE SRSF2 PCNT DECR2 CYB5R4 CFAP298 WIZ CDKL1 TTC7B FTSJ1 RAF1 ARHGAP23 VPS41 ATRX FGFRL1 ARID1A ROR2 ASNSD1 GTF3C1 RPTOR BMP3 CDC23 ETV3 LRRK2 BOP1 DYRK1B OSTM1 PHF13 CDKN1A TRAM2 TRIM23 VAC14 AKAP10 HERPUD2 FBXW11 EML3 SCN7A GLYR1 UBR3 THOC7 SV2A MARVELD3 PPDPF DNAH8 ARHGEF3 STARD3 LCORL TRPS1 PTPN9 G6PD FSIP2 HIF1A PDIA4 IGFBP3 GATA5 CACNG7 TENT5A BUB1 PRR14L CDC5L GALNT18 ERF MMUT GATA6 RFX2 RNF157 GLRX5 KIF13B FAM13C ZFP62 FUOM ILKAP DIP2A RAB28 GRM8 TLK2 CDK2 COX4I1 FOXO3 REXO5 USP5 MRS2 FBXL3 B4GALNT4 FIG4 ARL6IP5 SBDS MBNL1 USPL1 PLXNC1 THYN1 ATP1A2 PITX2 ATP2A1 NECAB2 SLC3A1 SSRP1 BNIP3 HDGFL2 TUSC2 VAV3 FSCN1 TRAPPC14 TTC7A NEB FAM3A CISD1 TSPAN9 FLII CUBN GFOD1 SPTY2D1 STAT5A NEK9 SDC3 NBEAL1 APEX2 BEND5 IDS PARP12 FAF2 DOP1B PNKP SNRPA1 COG8 FN3KRP SLC39A14 ATP1B2 SACK1G CRTC1 VCAN CAD WDTC1 CCL22 ANKRD11 NET1 HSPA5 KMT2E BNIP2 SIGMAR1 UBE2R2 EFNA5 PARP4 MYO18A NAP1L4 AATF INPP4A KIFC2 PPP2R5D ZNF251 NEURL1B PRSS23 CCDC24 PNMA8A NCAPG2 SI IGF2BP2 PHAX DIS3 KIAA0408 PPFIA3 CALD1 CTPS1 PTDSS1 FCHO2 PROS1 PEDS1-UBE2V1 BCL11B KICS2 LCMT2 TAF15 IRS2 FAT1 CACNA1I LGALS8 RABAC1 PNN SLC2A5 RCAN2 ATG2B ZFAND2B SLC41A3 NR2C2 CTDSP2 ZNF234 CITED2 SLC25A23 MAPK7 PPIH EIF2B2 ALG13 EMC7 NIN STOX2 ST13 ANKZF1 FKBP11 RGMA NSD3 FBXL14 ENOPH1 PRDM15 KIAA0319L IKBKB KEAP1 HLTF IREB2 SMPD1 LONRF1 MPLKIP FJX1 PHLDB2 PRPF40B EIF3B PFKP AGAP2 ANKRD33B TMEM151B RARS1 CREB1 INTS2 RBM43 CAND1 TMCO4 UBN1 TMEM98 CHCHD7 VARS2 IGSF9B DUS4L CD99L2 QPRT SULF1 LAPTM4B CD101 SMAD7 SAMD1 ATP8B1 BCKDHB CCDC47 TMEM209 RPS19 MAGOH RBM28 RDH10 IFNGR1 NFKBIZ WASHC4 ARL8B BMPR1A ANO8 TM2D2 LMNTD2 BRWD1 EHD1 HMGXB3 EPDR1 DOCK10 NPNT NUP58 MAB21L4 BRINP2 TENT4A NME4 AMER1 FAH TONSL HAUS6 CEP350 POLR3A RDM1 SMARCC1 PPP4R3A CRYBG1 CALR RUVBL1 DLL3 SLC25A4 SLC30A6 ZSWIM8 WARS1 TMC7 CFAP263 CMTM6 COL5A1 DCAF8 MAEA PXDC1 FNDC3B AFAP1 MMP16 BDH2 CDC25B AHCY IRAG1 FAM13A EWSR1 UNC5D DPH2 RFC3 C11orf58 HRAS UBE2D1 MYO18B FAM120C CCDC66 KRR1 AKAP9 TGIF2-RAB5IF BEND3 LMO7 RBM19 TRAF3IP2 ACO2 MMD FILIP1 CLDN1 TRRAP BHLHE40 ATAD5 ATP9B UBP1 ARL13B CYB5A MARS1 NDUFA10 JAM3 UBTD1 LRSAM1 MSN GRIP2 TRAK2 DRC4 TMCC1 BIRC6 CACNA1H SLC29A1 MYBBP1A ARHGAP26 COL11A1 MSL3 USP16 ADAMTS1 SGPL1 STIM2 MTMR1 ABCD3 RER1 GPR137 RCN2 SLC17A1 SLU7 MRPL57 AP4B1 CHLSN GCNT2 TXLNB MVP KCNH6 MIEF2 CASR SLK ATP1B1 GATA2 ZNF746 TP53BP2 CCNY VASP SLC33A1 NOAZFP DKK1 MAP4K4 MYH4 SKIC3 ERP29 AFF4 NCOA7 GLIS2 BCL2L13 SHROOM2 PHF20 MVD ACTL6A EXOC2 HAUS8 SAE1 AP2A2 SPG7 DYNLRB1 TOR1AIP1 SMARCAD1 NQO1 SCAMP1 ACSS1 ABCD4 HAS2 TEX10 PFDN4 NYAP1 AVPR1A DLG3 FCRL5 HUNK TASOR SFRP2 ARHGAP11A MAN2B2 L2HGDH YBX1 ZSCAN29 FZD3 DSG1 PODXL PHKG1 ETNK1 PLPPR2 KDM7A MAST4 TBCD SHANK3 CSPG4 ESRP2 SPSB1 SDK2 PNPLA7 PLCG2 AUTS2 PIP4K2C CDK3 CAMLG CEP104 OTUD5 ACTR1A RNF34 DNAH7 DHFR BRINP1 EVPL COG2 PLOD1 TXNRD2 THBS3 ELL PUS1 EHD3 TOPBP1 KNOP1 SRCIN1 PDZD11 MYH9 NUP50 MAPT ZHX2 MLEC GORASP2 SLC12A1 FUBP1 ARHGEF19 TAF5 PKD2 FAM168B ERCC2 DNMBP SPARC INTS8 CSGALNACT1 IRAK1BP1 ADD1 SNW1 FAM171A2 LY6E DIPK1B FBXW5 SCN2A SLCO4A1 GALK2 SFXN1 FOSL2 STK11 PLAGL2 ACER2 NUP98 CUX1 COMMD6 SH2D4B TOP1 LRWD1 EPOP MED9 CFAP418 CD300LG KANSL2 TRMT2A SPINK5 QNG1 CSNK1D FAM135B BECN1 SMG6 ZBTB47 SUPT7L GINS1 HEATR3 TOP3A SATB2 DSTN PRKDC BABAM2 HIPK1 PDP1 MAP3K7 DOK2 ALDH16A1 DERL1 EDEM1 UQCRC1 TPM1 CSK PIEZO2 XYLB MLXIP TMEM222 ACACA DALRD3 HNRNPA1 SUN1 SLC25A44 STAT2 SPATA7 SBSPON ALOXE3 ANKRD28 CD200 ADAM19 LIG3 HASPIN PTPN21 FOXA1 MARCHF5 SPP1 DYNC1H1 MYO9B SLCO1B1 UBE2A CABCOCO1 DTYMK STON2 LRRC27 TSTD2 LRP1 SATB1 NAGA LARP6 CEP89 NIF3L1 ZKSCAN3 COQ8B RHBDD2 FKBP15 TICRR ADGRB1 SIMC1 LMTK3 TMEM200C DEGS1 GTF3C5 USP31 CXXC1 OSBPL6 ZNF362 SUV39H1 PCSK4 WWC1 NCBP2 CASC3 LRP4 PDE1C ADAMTS17 VPS36 SLC8B1 DOK4 SNX15 CEP164 ALDH18A1 XRCC5 GRHL2 SLC30A5 BMAL1 PEPD PBXIP1 WNK3 ADGRB2 MTMR12 DHCR24 DGKD TLE3 DOT1L CLASP1 TRIM45 ZMYND8 COL27A1 TBCCD1 EFNB1 SLC30A1 CDC20 CRTC2 CBX4 SIRPG DMRTA2 AFF1 IL16 LGALS12 TANK FRYL THSD7A KCNS3 LNPK TRAF2 GABRD NPR3 TMEM138 TSPYL1 PPP2CB YIPF1 GPAA1 GNAO1 ID3 SH3PXD2B TSC2 CDK13 DDX31 TUBGCP6 PGM1 FAT2 SERAC1 ACOT7 SMC3 PTPRQ CHAF1A AIFM1 N4BP2 PIK3C2B USP25 ACLY MAP1A CARMIL3 PPP1R26 CYP17A1 SRPRA XRCC6 CCM2 ILRUN INO80D KDM2A LIMK1 TECPR1 UPK1B SLC15A2 HNRNPH3 MCAM PLXNB2 CD4 USP3 FILIP1L PCLO HSD17B12 SP1 MTMR2 STARD8 DDX39A LAMA4 ASXL1 RUSC1 RNF40 EEF1AKMT4 PPP2R5C KPNA1 SCAND1 HBS1L SH3BP5L THEM6 PUS7 ADAMTSL4 ZFY AKAP6 QRSL1 PRRC2B EPCAM BPNT2 ABL1 NEK1 CTSO BTBD7 RBM34 ADCK5 RCC1L CSTF2 NRIP1 GCC2 VRK1 EPS15 PRP4K HSPA8 PRPF31 GPN1 CDCA7L MTHFR CEP76 MAPK8IP2 FAM8A1 ARFGAP1 TXNDC16 RNF169 TMEM161A ADAM30 SUCLG1 RBM42 ANKFY1 MLLT10 ACSF2 RAPGEF2 ANKIB1 LGI1 NDUFV1 ACTR2 VPS9D1 BROX SSH2 ITPR1 WDR62 CHL1 TXNL4B RNF13 EIF2AK4 NF1 SLC26A9 TMEM167A HPS6 IGDCC4 CTIF SKP2 PDGFRB AK1 EEFSEC ATF6 BCKDK INTS13 RRM1 TPD52L1 BBS2 RAB8B HMGB2 TKFC INTS9 NDUFB11 DLG5 ENPP5 GNAL FANCM GGCX PI4KB PDCD11 MFSD2A SCARF2 UNC79 ELP6 NRDC HPS5 NDRG2 NEO1 CCDC25 TUFM AHCTF1 SEC61G HLF DLD CFAP44 PRCC ODF2 PRPF8 TMCO6 ITGA9 SLC37A1 LOX AEBP2 NUP153 ZNF768 STRN3 CNOT12 PAPOLA KDM8 FZR1 ZNF408 PGRMC1 SLC12A7 SPIRE1 COL5A3 MED22 DTL EDEM2 FBXO7 PMEL PEX3 NIPSNAP1 ZNF784 NCKAP1L FYCO1 MAFF PSMD2 PARP10 CAPN5 AEBP1 ACAP3 HSP90AB1 TOM1 SLC33A2 TFIP11 NSFL1C OTOG RABL3 SKA3 PREB LRP2BP MTCL1 STAB1 TTK POLDIP2 SCN9A MARS2 EXOC7 PIGS EHMT2 GPI ZDHHC8 CFB PLIN4 UTP6 PLCD1 TRIM39 RHOT2 PTPN14 MAP4K3 LIMCH1 SETX ZIC5 ACAA1 MT-CO2 SNRK KIF3B RYR3 GLA EML1 STARD10 DOCK7 REST NLGN3 ECH1 SOX4 LAPTM4A PPP1CB TRIM37 EFHD2 HOOK2 CD22 HEXIM1 PRR5 NAGLU C18orf54 SMC1A SLITRK5 TUBGCP2 ABHD15 SLC27A1 INTS6L TICAM1 ZNF441 TENT2 EFCAB5 HSPBAP1 RBM23 FHIP1A EPS8 KLHL6 SYT7 WDR59 TFDP1 UHRF1 SMG5 GPC4 LONP2 BPGM WDR87 GBA2 MED15 FAT3 CNOT8 ZDHHC17 NDST1 DPP7 EGFR KCTD15 EIF3F SYNPO ATP6V1B2 SLC36A4 DCPH1 MEOX1 OBSL1 ZNF316 TIAM2 NUS1 FRG1 LIN54 EMX2 USP45 HSPD1 PRELP ATP7A SLC30A7 DNAJB2 RNF8 TM6SF1 SLC17A3 TLL1 SLC25A28 PDIK1L ARHGAP29 DNAH5 DAGLB CXCR3 ACOT11 APBB1IP TOGARAM1 PCDHGB7 SACK1H JADE3 PGBD2 RRM2B PODXL2 TUBB2B UBALD1 TIMP1 AGAP1 ZNF236 CCT5 PDLIM5 ESPNL SYNE2 DDAH2 ABCA2 AMD1 SP3 LONP1 ZFYVE9 IFT122 RBP3 ANKRD6 QSOX1 FURIN BLTP3A USP44 GSDMD RTKN PROSER1 CCDC136 AKAP13 SWAP70 NKX2-1 RPGRIP1 ZNF175 EEF1G DENND1A SEMA3F ISX HEY2 MRPS21 SETD5 JAKMIP3 GLI3 NRM FKRP KDM1B SALL2 MAN2A2 PSMB4 CDK2AP2 NDUFAF5 MKS1 TMED2 RPUSD1 AGFG1 SLC15A1 SLC7A1 HNRNPDL EDC4 AKIRIN1 RFFL SLC5A1 DENND5A EXOSC4 LGI2 TARBP1 DDX60L KIF2C SDR42E1 CPT1B SLC6A1 RAD54L ZFHX3 ATP6V1G1 ZNF444 FRAS1 ARMC8 RELA SANBR MAF1 NDC80 DLG1 SIKE1 DONSON POLE VPS13B HSD17B7 PLVAP JARID2 ABCB7 UBE2Z NANP GPSM2 TRIM24 ZNF471 SPRYD3 CDC25C APBB2 RFXANK PIGQ ARHGAP5 PRKAR1B SORBS1 DUS3L NF2 LAMC1 PDCD5 IGFBP5 JAG1 CSF1R ESRRG ZNF292 TRPM8 SLIT2 VMA12 MTRR MANSC1 ACAA2 TMEM123 POU2F1 MRPL28 FFAR4 RYR2 B4GALNT1 APC2 DEF8 EGLN3 MIGA1 MRPL15 PIK3R1 DENND3 LRIG2 PHC1 GID8 DCBLD2 MAP2K5 JAK2 TSPOAP1 GSTCD NADSYN1 BRAF PSAT1 SCAF4 CDT1 CXXC5 GRAMD1A ALDOC MYSM1 DEPDC1B COBLL1 FTL ARID4B TNS1 DAXX NEDD4 ITPKB PRKCG RHBDL3 USP40 RFTN2 RIMS2 NCK2 PCID2 LCT GCSAM SPTAN1 PRPF4 ACAP2 DDX18 FARP2 LRRC9 CHD6 AHNAK DUSP8 RPS6KB2 IGSF22 FAT4 ATP2B1 SUPT6H YTHDF3 SRSF11 MMS19 DHX40 PDIA6 PI4KA PARN CCNA1 SYT4 NHS TCOF1 RBM20 SGSM2 MAP4K2 MFSD12 CTSL PCF11 TMX3 GPNMB UBR5 IRF2BP2 FSHR NKTR RRP1 KIFC3 MLIP C1RL VPS13C BDP1 ASB1 EFS DGCR8 ABCA9 ALK MAP1S MTMR6 GNB1 TACC1 SLC39A10 MT-CYB SIM2 RUBCN TSPAN5 RP1L1 MARF1 KMT2D HMCN1 NEMP1 PELP1 SNX5 RAPGEF5 GAK TNFRSF10B TMEM94 MYL12A DYNC1I1 SLIRP LLGL2 RPP25L RNF7 ZNF354C MAVS AMFR SRF PIM3 SYMPK SPIRE2 TGFB2 REXO4 TBC1D16 KIF2A B3GLCT SDCCAG8 RERE FBXO31 RBM12B VDAC2 ACTN3 ASAP1 PSMG1 DMGDH PPFIA1 TTLL12 FHOD3 NTN4 SEC14L1 ATP8A1 SNX1 IMPDH1 SLC35E2B MT-ND4 SON GCLC L1CAM CINP RANBP2 MAPK1 SYNPO2L UBTD2 PARVB SMARCA2 TIA1 PPP1R9B GHR DSTYK FLNC PLCE1 SQSTM1 PDCD2 NCSTN PPAN BCLAF3 APLP2 FLNA HPSE INO80 CAPNS1 NCLN SKI INHBB PPP1R13B CACNA2D2 TBC1D1 CEP43 IFT22 QKI ZNF416 IFT57 ICE2 AHI1 BCL6B XRN2 HYCC1 APOL6 TENM3 TRAF7 PUS7L ARAP1 SAXO6 CELSR3 CDC7 PLEC FLNB ZNF521 NAA15 RIN3 KLHL15 GALNT2 CDK5RAP3 PEX13 CHERP ACTR1B ZC3H7B IL17RA TFPT ACSL5 NKAP HES1 GPAT3 BAG3 GABARAPL2 PCBP1 VIM TGOLN2 GPATCH4 KIF1B ANKS3 GEMIN4 CENPI AKT1S1 STRIP1 TMTC4 INTS6 MYO16 HOXA5 TRADD INTS14 BMF NOCT SH3TC1 YRDC HPS3 TMEM254 UNC80 POC1B NOP14 USP6NL METAP1D RPL11 TRMT11 MACROH2A2 YPEL4 TSPAN33 CFAP46 NDRG1 ZNF862 FAM20B PC HGS OPLAH ARCN1 FAM168A KDM1A PAPLN SLC35F2 KIRREL1 MAST1 ZAN SGMS1 NPTXR EPC2 ABCC10 PITPNM1 MRRF PDLIM4 RPS8 SLC41A1 VPS52 ZFAND5 NEXMIF C19orf47 CRAMP1 GATAD2A DCDC2 HPS4 PPP1R9A USP53 POLM STARD13 INTS11 HAUS5 PALM2AKAP2 RNF20 ZNF771 PATJ RB1 CAPN1 CCR9 AFG3L2 KATNA1 GRK2 RGP1 BRF1 PFAS ENG TET1 MT-ATP6 SLC47A2 DYNC1I2 BPTF ERAP2 ADAM15 CILP MANEA CAPN7 LTBP4 SMARCB1 RAB1B TIAM1 ALDH1A2 TRIM2 DRC11 MRTFA ASPHD2 TTC21B INSYN2A SPRING1 SUSD2 SLC39A9 ARHGAP35 ACBD4 SLC49A4 HMCES CCT6A ZNF593 RNGTT APOBEC3G TRIM41 RAPGEF4 TNKS2 NOD1 SEC24A OGDHL EHMT1 HNF1B RASAL1 ITPR3 CLDN10 OGDH SLC50A1 YIF1B URB2 TWNK CCDC18 SLC10A3 ZNF385A FAM135A CNTNAP5 CMYA5 PPP2R1A LACTB CASTOR2 VOPP1 POFUT1 CACNA1E AGA CDCP1 ASB11 KIF20B SEMA4D GSE1 CUL7 MVB12B SRSF9 PAF1 RAB35 RND3 MAP3K5 DNAJC21 TMF1 ZNF527 SRGAP1 NEIL2 NAA16 FKBP4 DNM1 SYVN1 RPLP1 TIPRL OSBPL5 EMC3 SMTN CAP1 HPRT1 ZNF121 TOX RNF214 GTF2A1 SEC16B DCBLD1 PEG3 TOP3B EMC1 FAM161A RIBC1 GRN CRPPA STXBP1 PDE7A PSMB1 RAI1 FSD1 BAIAP2L1 RCHY1 BPNT1 ESYT2 ARHGAP31 FAR1 NRG2 MTMR10 PYCR3 PTK7 RIMS1 SOX17 PLPPR4 COG3 EIF2AK1 RIMOC1 TMEM168 NSMCE4A SLC26A7 UNC13A LPGAT1 CA5B CCT8 FPGT SUCO ARMH3 YPEL2 CCDC88C PTPN6 SPTLC1 MRPL46 TUBGCP4 ANXA6 MICU1 ZER1 TTC14 DDB2 DENND6B GBF1 SOCS2 CCT4 LRRC25 PLXND1 RALGAPB LRRK1 GRIP1 BAP1 SAMD4A GRAP2 SCD UTS2R MUC5B IFI35 OSGEP USP7 DZIP3 CEP83 FGL1 FANCL ATF7IP JPH3 PSME4 EGR3 COQ10B EXOC5 ADGRL1 GMPPB

Column: 41467_2021_25357_MOESM16_ESM.xlsx-SFig13e-Unnamed_2; 41467_2021_25357_MOESM12_ESM.csv--RNA
Caption: WT and Δ382 SARS-CoV-2 genomes, respectively (Fig. 5a, b, Supplementary Fig. 13a–c, Supplementary Data 8,**9**)  Supplementary Data 9
Genes (335): ACTN4 CDKN1A XBP1 RNF213 ACAP3 PRDX1 ANXA1 RPL18A IGFBP3 ATP13A2 DDB1 TNS3 SPNS2 PODXL CTSA LGALS3 CLDN1 SLC20A1 BTBD2 GPBP1L1 AGRN NCR3LG1 GANAB ERGIC1 KIFC3 DICER1 TNFRSF21 ERLIN1 TBC1D10B TUBA1B ARAP1 PLEC MSMO1 MT-CYB HIP1R VCAN DST TMC5 STIP1 SLC75A1 HSPD1 MAN1B1 TMEM109 EPHA2 UBR5 SLC39A1 DESI1 RPS19 GRN PSMA3 PFKP APLP2 LPCAT3 POLR2E H1-0 DHCR7 HSP90AB1 TRMT10C LRRC59 ATP1B1 CA12 CLIP4 TNFRSF10D MT-ND2 KIAA2013 USP22 DYNLL1 H1-2 TAGLN2 R3HDM4 YBX1 ZNF462 PGAP4 COPRS ATP6V0A4 GDF15 TCN2 AXL ARPC4 COPE MT-CO3 TRRAP TPBG NCAPD2 TPM1 KPNB1 PCF11 SQSTM1 KMT2C RNF40 ITGA3 FBXL6 CHCHD10 APP ZMIZ2 EIF4A1 ITM2C MYH9 CPE CYB5R3 RIPK4 DPYSL3 CANX ME1 EEF2 CYP3A5 CTSL IGDCC4 SGSH LAMP1 PRKCSH IER3 TLN1 DBN1 PUF60 SLC52A2 RPL27 TMBIM6 P4HB HERPUD1 PIK3C2A HUWE1 TNS2 PUM1 PDIA3 RPS8 SNRNP200 RPL36A-HNRNPH2 BCAP31 BOP1 SEMA3C CHD7 VPS13C DNAJA3 SEMA3B MET TBL1X RSPO3 ATP1A1 PRKDC LGMN ARIH2 ADAMTS1 LMAN2 STAT6 PDZK1 CRYBG1 ARL6IP5 PRPF31 TIAL1 EFR3A PIEZO1 GNB1 SLC7A5 EHD4 DYNC1H1 CALM1 IPO4 CLTC LMNA LTBP3 HSPG2 DBNL CLN6 ABCC3 PDHB COLGALT1 ESYT1 EBP ABCC2 SRRM2 ATP6V0C EAF1 PRPF18 GARS1 MROH1 MEGF8 GPAA1 TSPAN4 EPC1 MBD2 CLDN4 LARP1 PLOD3 HSPA5 SF3B3 EIF4G1 CYBA POP1 DDX41 PGAP6 SEC61A1 UQCC2 OXR1 KMT2D LAMA5 WDR45B SLC9A6 CCND3 CAPNS1 MTDH CNBP NME2 TKT ALPK2 PSMD2 LY6E LAMB2 SLC2A2 RPS15 LGALS1 LGALS3BP RBM5 PDCD6 MARCHF6 YWHAH PNPLA2 SCRIB TRIO PTGFRN VGF CPSF7 ADGRG1 COL4A1 COL7A1 AHCY AKR1B1 CST3 AMOTL2 DIABLO EI24 RPS3 UQCR10 BCAR1 RELN FLII CCN1 CPSF1 CD151 MAP2K3 PSMD11 TIMP2 ABCA3 GPNMB MACF1 SLC4A2 SUN1 ADIPOR2 SERF2 RPS5 HSP90B1 MT-CO1 CANT1 HNRNPL MT-ATP6 TUBB NAPSA SNRPD2 MDH2 SERPINH1 PLXNB2 SLC7A1 TMUB1 MT-ND4 MLLT6 GPC4 TUFM EPHB2 RPN2 SURF4 ARHGDIA RMND5B BDH2 LTBR TRAPPC1 GTF3C1 INTS1 H3-3B UHRF2 RACK1 TBC1D1 CLPTM1 LAPTM4A IQGAP1 NUCB1 GTF2I TXNIP MT-ND1 FASN H1-4 ATAD3A HSPA4 LAMB1 SCD NCOR2 RPL22L1 PLXNA1 HDLBP ITPR3 RPN1 TRIM28 PCNX3 BHLHE40 PTPA PELP1 OAZ1 SPTBN1 CRIM1 MAP4K4 GCN1 CKLF MT-ND5 H2AC14 TOP1MT HERC2 TP53BP2 KDM2B NCLN HMGCL ANXA5 GIGYF2 ATP6AP1 SLC4A4 AP1S1 RAC1 FLNA PTBP1 TMEM230 ELOVL5 PHLDB1 MT-CO2 SREBF2 ATXN2 PSAP PLEKHA6

Column: 41467_2021_25357_MOESM16_ESM.xlsx-SFig13e-Unnamed_5; 41467_2021_25357_MOESM11_ESM.csv--RNA
Caption: RNAs, we identified 374 and 334 host RNAs that interact with the WT and Δ3**8**  Supplementary Data 8
Genes (291): FLII DNASE1L1 TRIM28 SLC20A1 LGALS3 SLC44A1 CCT2 FASN MALSU1 BCAP31 LGALS3BP SERPINE1 ARAP1 SLC3A2 KMT2D GNB2 JARID2 RPS5 EFL1 ARHGAP23 HNRNPL NUCLEOLIN GNS WSB1 KANSL1 PLCD3 MACF1 ZC3H7B RNF213 CPSF7 INHBA SLC7A5 IER3 MT-ND1 TPM1 ELOVL5 TP53BP2 RCN2 MT-ND2 SYNE1 SPTBN1 H3-3B TRRAP MT-CYB NFKBIZ HSPG2 FTSJ3 HM13 SCD RETREG3 ARL6IP5 CLPTM1 BSN CACHD1 WDR45B SMARCC2 MSMO1 LRBA CLASP2 MT-ATP6 RAB24 RPS3 TCN2 BCOR TPT1 SLC4A2 CXCL13 SLC25A39 RPN1 HSP90B1 GPRC5C SBF1 GARS1 SNRPD2 HSP90AB1 PLEKHH2 DAGLA NOP56 ADGRG1 FBXL6 ARHGDIA AMD1 PFKP FLNA RACK1 MT-ND3 TLN1 TUBA1B LAMB1 TMEM94 DIDO1 MT-CO1 MYH10 TBX18 RHPN1 MCFD2 LTBP3 EBP ATP6AP1 TRAF4 CLU MT-CO3 CDHR2 IBTK SLC16A3 PLEKHA6 TMEM129 SON PRKCSH ATP1B1 TOX4 EEF2 TIMP1 ITGA3 CIC PSAP CCN1 SPEN MT-ND5 WWP1 H1-2 EI24 ACTN4 AMOTL2 TRIO SEMA3C ALPK2 GRN GPC4 CLDN4 PDZK1 NUAK2 UBR1 DAG1 BLTP2 DENND4C TMBIM6 LGALS1 H2AC14 AKAP13 ADAM9 SUPV3L1 KMT2C IGFBP3 PIEZO1 PHLPP1 EPB41L2 ZNF853 NR1D1 KAT2A ATP1A1 ARRDC3 CDKN1A TUFT1 ADAMTS9 VCAN RELN SMG5 AGRN SF3B3 ARID1A NF1 ATP6V0A4 ADIPOR2 PRKDC SRSF11 PGAP4 TMEM230 RPS8 MAP4K4 SREBF2 TBL1X MT-CO2 DHRS9 LRP1 GCN1 MLLT6 CAPNS1 DHX58 DIAPH1 PLEC SLC4A4 WWC1 U2AF2 PSMD2 OAZ1 COL7A1 SLC39A1 MT-ND4 ATP5MC2 AP1S1 USP22 TXNDC5 GTF3C1 CYP3A5 CALM1 TTYH3 NEIL1 EIF2B5 TMC5 LAMA5 CST3 PRDX1 EPHA7 MROH1 DDX5 KIFC3 IGDCC4 ESYT1 CA12 GANAB TKT H2BC14 CD63 LIMS1 RMND5B TRIM4 DYNC1H1 GAK TUBB MAP2K2 CHD9 NUMA1 INTS1 LMAN1 P4HB CELSR1 TUFM SERPINF2 CLDN1 UBR2 RNF40 MARCHF6 BAZ1B PRPF18 JUN ITPR3 PTPRU ABCB1 PLXNB2 USP3 IKBKG PUM1 NBEAL2 CLN6 SCRIB VGF EIF4G1 GPBP1L1 TSPAN4 RANBP2 AKR1B1 PLXNA1 HSPA5 TBC1D9B MED15 COL4A1 ARHGEF12 CD151 CTSL MET PIK3C2A SYNE2 ENO3 ABCC3 LAMP1 CERS2 NCOR2 SNRNP200 DBN1 FAM120A LY6E OSMR SERPINH1 XBP1 YWHAH CYB561 GPAA1 SLC2A2 CTSA IQGAP1 CANX PODXL TNFRSF21 RPL36A-HNRNPH2 RIPK4 CRIM1 IPO4 BMPR2 LMNTD2 DNAJA3
